Paper: PMC4997341
Source: Rummagene, which extracts columns of genes from supplementary tables. Genes are given as human symbols even where the study used another organism, and not in the table's order.

Column: srep32190.nxml--Unnamed_0
Caption: three types of morphologically distinct colonies and two types of mixed colonies (Fig. 3a; **Table 1**)  Summary of lineage marker expression in colonies formed by four different types of stem/progenitorsMarkersK8K18Muc1K5K14SMACD10
Genes (5): KRT5, KRT18, SMN1, MME, KRT14
